Paper: PMC12518438
Source: Rummagene, which extracts columns of genes from supplementary tables. Genes are given as human symbols even where the study used another organism, and not in the table's order.

Column: 395_2025_Article_1131.nxml-Table_1-Symbol
Genes (23): ACTC1 ACTN1 ATP2A2 BIN1 CACNA1C CASQ2 CAV3 JPH2 KCNE1 KCNJ12 KCNJ2 KCNJ4 KCNJ8 KCNQ1 MYBPC3 MYH6 PLN RYR2 SCN5A SLC8A1 TNNI3 TNNT2 TTN
